Paper: PMC4354944
Gene lists read by software from the paper's tables and supplementary files (Rummagene). Names were converted to human gene symbols, whatever the organism studied; row order is not kept.

Column: v1.xml-Table_1-Receptor
Genes (8): P2RY6, P2RY11, P2RY13, P2RY14, P2RY2, P2RY4, P2RY12, P2RY1
